Source: Rummagene, which extracts columns of genes from supplementary tables. Genes are given as human symbols even where the study used another organism, and not in the table's order.

Genes (11): SCGB3A1, MLH1, CRABP1, HOXB5, HOXA9, CDH13, RASSF1, APC, MGMT, ADAMTS1, NR3C1
Column: 1476-4598-6-45.nxml--Unnamed_0
Caption: The detailed methylation status for each cell line is shown in Table **2**  Methylation status in ovarian cancer cell linesADAMTS1APCCDH13CRABP1HOXA9HOXB5MGMTMLH1NR3C1p14ARFp16INK4aRASSF1ASCGB3A1

Paper: PMC1964763
